Paper: PMC11264515
Source: Rummagene, which extracts columns of genes from supplementary tables. Genes are given as human symbols even where the study used another organism, and not in the table's order.

Column: 40246_2024_644_MOESM2_ESM.pdf-0-Gene; 40246_2024_644_MOESM2_ESM.pdf-0-Approved_symbol; 40246_2024_644_MOESM2_ESM.pdf-0-HGNC_ID
Genes (36): A2ML1 ABCA1 ABCA12 ABCA13 ABCA2 ABCA3 ABCA4 ABCA6 ABCA7 ABCC1 ABCC5 ABCC8 ACACB ACAN ACOD1 ADAMTS12 ADAMTS16 ADAMTS18 ADAMTS20 ADAMTS9 ADAMTSL3 ADCY8 ADGRB1 ADGRB3 ADGRG4 ADGRL2 ADGRL3 ADGRV1 AFDN AFF2 AHNAK AHNAK2 AKAP12 AKAP13 AKAP9 ALK

Column: 40246_2024_644_MOESM2_ESM.pdf-1-ANK1; 40246_2024_644_MOESM2_ESM.pdf-1-ANK1_1; 40246_2024_644_MOESM2_ESM.pdf-1-HGNC_492
Genes (38): ANK2 ANK3 ANKRD11 ANKRD30A APBA1 APC APOB ARHGEF17 ARID1A ARID2 ASPM ASTN2 ASXL1 ASXL3 ATM ATP10A ATP2B3 ATP8A2 ATRX B4GALNT2 BCL9 BCOR BCORL1 BIRC6 BLTP1 BMPR2 BOD1L1 BRAF BRCA2 BRD4 BRINP3 BSN C1D C3 CACNA1A CACNA1B CACNA1E CACNA1G

Column: 40246_2024_644_MOESM2_ESM.pdf-2-CACNA1H
Genes (37): CAD CAMSAP1 CARD11 CASZ1 CD36 CDC42BPA CDH10 CDH18 CDH2 CDH8 CDH9 CELSR1 CELSR2 CELSR3 CEP250 CEP350 CMYA5 CNKSR3 CNOT1 CNTN6 CNTNAP4 CNTNAP5 CNTRL COL11A1 COL12A1 COL22A1 COL27A1 COL4A1 COL4A2 COL5A1 COL5A2 COL6A3 COL6A6 COL7A1 CPAMD8 CPLANE1 CR1

Column: 40246_2024_644_MOESM2_ESM.pdf-2-CACNA1H_1; 40246_2024_644_MOESM2_ESM.pdf-2-HGNC_1395
Genes (38): CAD CAMSAP1 CARD11 CASZ1 CD36 CDC42BPA CDH10 CDH18 CDH2 CDH23 CDH8 CDH9 CELSR1 CELSR2 CELSR3 CEP250 CEP350 CMYA5 CNKSR3 CNOT1 CNTN6 CNTNAP4 CNTNAP5 CNTRL COL11A1 COL12A1 COL22A1 COL27A1 COL4A1 COL4A2 COL5A1 COL5A2 COL6A3 COL6A6 COL7A1 CPAMD8 CPLANE1 CR1

Column: 40246_2024_644_MOESM2_ESM.pdf-3-CREBBP; 40246_2024_644_MOESM2_ESM.pdf-3-CREBBP_1; 40246_2024_644_MOESM2_ESM.pdf-3-HGNC_2348
Genes (38): CRMP1 CSMD1 CSMD2 CSMD3 CSPG4 CTNNB1 CUBN CUL9 DAPK1 DCC DCHS1 DCHS2 DCLK1 DFFB DIDO1 DIP2C DLC1 DLEC1 DLGAP2 DMBT1 DMD DMXL2 DNAH1 DNAH10 DNAH11 DNAH14 DNAH17 DNAH2 DNAH3 DNAH5 DNAH7 DNAH8 DNAH9 DOCK2 DOCK3 DOCK4 DOCK5 DOCK8

Column: 40246_2024_644_MOESM2_ESM.pdf-4-DPYD
Genes (37): DSCAM DSCAML1 DSEL DSP DST DYNC1H1 DYNLL1 DYSF EGFR EP300 EP400 EPHA3 EPHB1 ERBB4 ERICH3 ESRP1 EVPL EYS F8 FANCM FASN FAT1 FAT2 FAT3 FAT4 FBN1 FBN2 FBN3 FBXW7 FER1L6 FGFR1 FHOD3 FLG FLNB FLNC FLT4 FMN2

Column: 40246_2024_644_MOESM2_ESM.pdf-4-DPYD_1; 40246_2024_644_MOESM2_ESM.pdf-4-HGNC_3012
Genes (38): DSCAM DSCAML1 DSEL DSP DST DYNC1H1 DYNLL1 DYSF EGFR EP300 EP400 EPHA3 EPHB1 ERBB4 ERICH3 ESRP1 EVPL EYS F8 FAM135B FANCM FASN FAT1 FAT2 FAT3 FAT4 FBN1 FBN2 FBN3 FBXW7 FER1L6 FGFR1 FHOD3 FLG FLNB FLNC FLT4 FMN2

Column: 40246_2024_644_MOESM2_ESM.pdf-5-FN1; 40246_2024_644_MOESM2_ESM.pdf-5-FN1_1; 40246_2024_644_MOESM2_ESM.pdf-5-HGNC_3778
Genes (38): CHD3 CHD5 CHD6 CHD7 CHD9 FNDC1 FRAS1 FREM1 FREM2 FRMD4A FRY GCN1 GET1 GLI3 GOLGB1 GREB1 GRIN2A GRM1 HCFC1 HCN1 HDAC9 HECTD4 HECW1 HELZ2 HERC1 HERC2 HIVEP2 HIVEP3 HMCN1 HRNR HSPG2 HTT HUWE1 HYDIN ICE1 IGF2R IGSF10 INF2

Column: 40246_2024_644_MOESM2_ESM.pdf-6-INSL6; 40246_2024_644_MOESM2_ESM.pdf-6-INSL6_1; 40246_2024_644_MOESM2_ESM.pdf-6-HGNC_6089
Genes (38): ITGB4 ITPR1 ITPR3 ITSN1 JARID2 JCAD KALRN KATNIP KCNMA1 KDM2B KDM3B KDR KIAA1549 KIAA1549L KIF1A KIF26B KIF2B KMT2B KMT2C KMT2D KNDC1 KNL1 KRAS LAMA1 LAMA2 LAMA3 LAMA4 LAMA5 LAMB2 LAMC1 LARP4B LCT LIFR LRIF1 LRP1 LRP1B LRP2 LRRC7

Column: 40246_2024_644_MOESM2_ESM.pdf-7-LRRIQ1; 40246_2024_644_MOESM2_ESM.pdf-7-LRRIQ1_1; 40246_2024_644_MOESM2_ESM.pdf-7-HGNC_25708
Genes (38): LRRK2 LTBP4 LYST MACF1 MAGEC1 MAGI1 MAGI2 MAP1A MAP1B MAP2 MAPRE2 MDGA2 MDN1 MED12 MED12L MEGF6 METAP1 METAP2 MGA MGAM MINAR1 MKI67 MN1 MSH6 MTOR MUC16 MUC17 MUC5AC MUC5B MUC6 MXRA5 MYCBP2 MYH11 MYH13 MYH6 MYH7 MYH8 MYO10

Column: 40246_2024_644_MOESM2_ESM.pdf-8-MYO15A; 40246_2024_644_MOESM2_ESM.pdf-8-MYO15A_1; 40246_2024_644_MOESM2_ESM.pdf-8-HGNC_7594
Genes (38): MYO16 MYO18B MYO7B MYT1L NALCN NANOS1 NAV2 NAV3 NBEA NBEAL2 NCAN NCKAP5 NCOR1 NCOR2 NEB NF1 NFASC NHS NID1 NIN NIPBL NLRP12 NLRP4 NLRP5 NLRP7 NOS1 NOTCH1 NOTCH2 NOTCH3 NPAP1 NRAS NRXN1 NRXN3 NUP205 NWD1 NYNRIN OBSCN OTOF

Column: 40246_2024_644_MOESM2_ESM.pdf-9-OTOGL; 40246_2024_644_MOESM2_ESM.pdf-9-OTOGL_1; 40246_2024_644_MOESM2_ESM.pdf-9-HGNC_26901
Genes (38): PAPPA PAPPA2 PCDH10 PCDH15 PCDH17 PCDH19 PCDHA1 PCDHA11 PCDHA12 PCDHA13 PCDHA2 PCDHA3 PCDHA6 PCDHAC1 PCDHB3 PCDHB7 PCDHGA1 PCDHGA2 PCDHGA5 PCDHGA8 PCDHGB1 PCDHGB4 PCLO PCNT PDE4DIP PDZD2 PEG3 PHF2 PHRF1 PIK3CA PIK3CG PIK3R1 PKD1 PKD1L1 PKDREJ PKHD1 PKHD1L1 PLCB1

Column: 40246_2024_644_MOESM2_ESM.pdf-10-PLCG2; 40246_2024_644_MOESM2_ESM.pdf-10-PLCG2_1; 40246_2024_644_MOESM2_ESM.pdf-10-HGNC_9066
Genes (38): PLEC PLEKHA6 PLEKHG4B PLXNA1 PLXNA2 PLXNA3 PLXNA4 PLXNB2 PLXNB3 POLE POLK POLQ PRDM2 PREX2 PRRC2B PRUNE2 PTCH1 PTEN PTPRK PTPRS PTPRT PTPRU PTPRZ1 PXDN PXDNL RAI1 RALGAPA1 RALGAPA2 RASGRF1 RELN REV3L RGS12 RGS22 RIF1 RIMBP2 RIMS1 RIMS2 RNASE12

Column: 40246_2024_644_MOESM2_ESM.pdf-11-RNF213; 40246_2024_644_MOESM2_ESM.pdf-11-RNF213_1; 40246_2024_644_MOESM2_ESM.pdf-11-HGNC_14539
Genes (37): RNF43 ROBO1 ROBO2 ROBO3 RP1 RP1L1 RREB1 RYR1 RYR2 RYR3 SACS SALL1 SBF1 SCLT1 SCN10A SCN11A SCN1A SCN2A SCN3A SCN4A SCN5A SCN7A SCN9A SDK1 SDK2 SEC16A SETBP1 SETX SHANK1 SIN3B SLC6A4 SLIT1 SLIT2 SLIT3 SLITRK1 SLITRK5 SLX4

Column: 40246_2024_644_MOESM2_ESM.pdf-12-SMARCA4; 40246_2024_644_MOESM2_ESM.pdf-12-SMARCA4_1; 40246_2024_644_MOESM2_ESM.pdf-12-HGNC_11100
Genes (37): SMG1 SNRNP200 SPATA31D1 SPECC1 SPEG SPEN SPHKAP SPTA1 SPTB SPTBN1 SPTBN2 SRCAP SRRM2 STAB1 STAB2 SVEP1 SVIL SYNE1 SYNE2 SZT2 TAF1L TAOK2 TCHH TECTA TENM1 TENM2 TENM3 TENM4 TENT4A TEP1 TEX15 TG TIAM1 TLN2 TMEM131 TMEM132D WHR1

Column: 40246_2024_644_MOESM2_ESM.pdf-13-TNC; 40246_2024_644_MOESM2_ESM.pdf-13-TNC_1; 40246_2024_644_MOESM2_ESM.pdf-13-HGNC_5318
Genes (38): TNN TNR TNRC18 TNRC6A TNRC6B TNXB TP53 TPR TRIO TRIOBP TRPC4 TRPM2 TRPM3 TRPS1 TRRAP TSC2 TSHZ3 TTK TTN UBR4 UBR5 UNC13A UNC13C UNC79 UNC80 USH2A USP34 USP35 UTP20 UTRN VCAN VPS13A VPS13B VWF WDFY3 WDFY4 WNK1 WNK2

Column: 40246_2024_644_MOESM2_ESM.pdf-14-XIRP2; 40246_2024_644_MOESM2_ESM.pdf-14-XIRP2_1; 40246_2024_644_MOESM2_ESM.pdf-14-HGNC_14303
Genes (16): XYLT2 YLPM1 ZC3H13 ZDBF2 ZFHX3 ZFHX4 ZIM2 ZNF106 ZNF142 ZNF318 ZNF407 ZNF423 ZNF462 ZNF536 ZNF804A ZNF831

Column: 40246_2024_644_MOESM2_ESM.pdf-15-Hugo_Symbol
Genes (33): ABCA12 ADGRB1 APC ARID1A COL4A1 COL7A1 CSMD2 CSMD3 DCHS1 DNAH5 EP300 FAT4 FBXW7 FREM2 GLI3 KIF1A KMT2D KRAS LAMA1 LRP1B MXRA5 NRXN1 PCLO PCNT PIK3CA RYR1 RYR2 SMG1 TENM4 TP53 VCAN XIRP2 ZFHX4

Column: 40246_2024_644_MOESM2_ESM.pdf-16-ZFHX3
Genes (38): ABCA13 ADAMTS16 AKAP9 ANK2 ANK3 ATM CACNA1B CELSR3 COL11A1 COL12A1 CREBBP CSMD1 DIDO1 DMD DNAH7 DOCK3 FAT2 FBN1 FN1 HECTD4 HYDIN ITPR3 MDN1 NAV3 NOS1 PAPPA2 PCDH17 PCDHA12 PHF2 PKHD1 PXDN ROBO2 RYR3 SACS SHANK1 SPEN TENM3 ZNF831

Column: 40246_2024_644_MOESM2_ESM.pdf-17-TMEM132D
Genes (38): ADGRB3 ADGRV1 AFF2 BIRC6 BLTP1 CACNA1A CACNA1E CASZ1 CDH23 CELSR1 CTNNB1 CUBN DCHS2 DNAH1 DNAH9 DOCK2 EP400 FAT3 FLT4 FNDC1 KMT2B LRRK2 MAP1B MYH6 MYO10 MYO15A PREX2 PTEN PTPRS RIMBP2 RP1 SDK2 SPEG TNRC18 TRRAP TTK VPS13B ZNF536

Column: 40246_2024_644_MOESM2_ESM.pdf-18-NAV2
Genes (38): ACAN ADAMTSL3 ANKRD30A BCL9 BRCA2 CACNA1H CELSR2 CMYA5 CNTNAP5 COL5A1 COL6A3 CRMP1 DOCK4 DSCAM DYNC1H1 FBN2 FBN3 FLNC FRY HECW1 HTT MAP2 NLRP12 PCDH10 PEG3 PKD1 RGS12 RIMS1 SALL1 STAB1 TNRC6B TRIOBP TRPM3 UBR4 UBR5 UNC13C UNC80 ZNF462

Column: 40246_2024_644_MOESM2_ESM.pdf-19-LARP4B
Genes (38): ABCA2 ALK ARHGEF17 BCORL1 BMPR2 BOD1L1 CDH10 DNAH14 DOCK5 DSCAML1 FASN HERC1 HIVEP3 KIAA1549L LIFR LRP2 MDGA2 MED12L MINAR1 MYO16 MYO18B NBEA NCOR1 NIPBL PCDHA2 PKHD1L1 PRRC2B PTCH1 RELN RNF213 SCN5A SETX SRCAP TG TNR TRPS1 UTRN WDFY4

Column: 40246_2024_644_MOESM2_ESM.pdf-20-MGA
Genes (38): ABCA1 ABCA4 ABCA7 ADAMTS12 ADAMTS9 AKAP13 APOB ATP10A BRAF CDH9 DCC DCLK1 ERICH3 FRMD4A GRM1 HDAC9 HRNR HUWE1 ITSN1 KMT2C KNDC1 LTBP4 MAGEC1 MAGI1 MYCBP2 MYH13 MYH7 MYT1L NCOR2 OTOF PCDHB7 PXDNL RALGAPA2 RNF43 TRIO VPS13A ZC3H13 ZNF407

Column: 40246_2024_644_MOESM2_ESM.pdf-21-NOTCH1
Genes (38): AFDN ASPM ASXL3 FANCM HELZ2 LRP1 NCAN NPAP1 NRAS NRXN3 OTOGL PAPPA PCDH15 PCDH19 PCDHA13 PCDHGA1 PCDHGB1 PCDHGB4 PDZD2 PKD1L1 PLEKHA6 PLXNA3 RAI1 ROBO1 RREB1 SCN1A SCN3A SLIT1 SLIT2 SLITRK1 SPTA1 STAB2 SZT2 TENM1 TIAM1 TNN TRPM2 WNK2

Column: 40246_2024_644_MOESM2_ESM.pdf-22-A2ML1
Genes (38): ABCA3 ABCA6 ADAMTS20 ADCY8 ANK1 ARID2 ASXL1 ATP2B3 BCOR BSN CACNA1G CEP250 CEP350 CHD3 CHD6 CNTNAP4 COL22A1 COL6A6 CPAMD8 CPLANE1 CSPG4 DIP2C DLEC1 DNAH10 DNAH3 DYSF FAM135B FHOD3 IGF2R NFASC NUP205 NYNRIN PCDHB3 SCN9A SDK1 UTP20 VWF XYLT2

Column: 40246_2024_644_MOESM2_ESM.pdf-23-DNAH8
Genes (38): DSP EPHB1 EYS FRAS1 GOLGB1 HERC2 ICE1 ITGB4 ITPR1 JCAD KALRN KIAA1549 KIF2B LAMA3 LAMA4 LRRC7 LYST MGAM NALCN NID1 NIN PCDHGA2 PIK3CG PIK3R1 PKDREJ PLCB1 PLXNB2 PRUNE2 REV3L RGS22 SCN11A SCN2A SEC16A SLITRK5 SPTBN1 SPTBN2 SVEP1 TCHH

Column: 40246_2024_644_MOESM2_ESM.pdf-24-TECTA
Genes (38): ABCC8 ACACB ADAMTS18 ADGRG4 ADGRL2 ADGRL3 AKAP12 ANKRD11 APBA1 ASTN2 ATP8A2 C3 CAMSAP1 CARD11 CDC42BPA CDH18 CDH2 CNKSR3 EGFR EVPL GREB1 KDM2B LAMA2 LRRIQ1 MYH8 MYO7B SCN7A SVIL TENM2 TEX15 TPR TRPC4 UNC13A USP34 YLPM1 ZDBF2 ZNF106 ZNF423

Column: 40246_2024_644_MOESM2_ESM.pdf-25-CDH8
Genes (38): CHD7 CNTN6 CNTRL COL27A1 COL5A2 CR1 CUL9 DAPK1 DLC1 DNAH2 ERBB4 FMN2 GRIN2A HIVEP2 INF2 LRIF1 MAGI2 MAP1A MED12 MEGF6 MKI67 MN1 MSH6 MTOR NANOS1 NBEAL2 NF1 NHS NLRP4 NOTCH3 PCDHA1 PCDHA6 PCDHAC1 PLXNA1 PLXNA2 PLXNA4 POLE PRDM2

Column: 40246_2024_644_MOESM2_ESM.pdf-26-PTPRT
Genes (38): ABCC5 ACOD1 B4GALNT2 BRD4 CAD CHD5 CNOT1 COL4A2 DMBT1 DPYD FLNB FREM1 HCN1 JARID2 LCT PTPRU RASGRF1 ROBO3 SBF1 SCN10A SCN4A SETBP1 SLIT3 SMARCA4 SNRNP200 SPATA31D1 SPECC1 SRRM2 TAF1L TEP1 TNC TSC2 TSHZ3 USP35 WDFY3 WNK1 ZIM2 ZNF142

Column: 40246_2024_644_MOESM2_ESM.pdf-27-DYNLL1
Genes (38): EPHA3 ESRP1 F8 FAT1 FER1L6 FGFR1 GCN1 HCFC1 IGSF10 KATNIP KCNMA1 KDM3B KDR KNL1 LAMB2 LAMC1 NCKAP5 NLRP5 NWD1 PCDHA11 PCDHA3 PCDHGA5 PDE4DIP PLCG2 PLEKHG4B PLXNB3 POLQ PTPRZ1 RALGAPA1 RIMS2 SCLT1 SIN3B SLC6A4 SPEGNB SPHKAP SPTB TAOK2 TLN2

Column: 40246_2024_644_MOESM2_ESM.pdf-28-TMEM131
Genes (38): ABCC1 AHNAK AHNAK2 ATRX BRINP3 C1D CD36 CHD9 DFFB DLGAP2 DMXL2 DNAH11 DNAH17 DOCK8 DSEL DST FLG GET1 HMCN1 HSPG2 INSL6 KIF26B LAMA5 MACF1 MAPRE2 METAP1 METAP2 MUC16 MUC17 MUC5AC MUC5B MUC6 MYH11 NEB NOTCH2 OBSCN TNRC6A ZNF804A

Column: 40246_2024_644_MOESM2_ESM.pdf-29-PHRF1
Genes (16): PLEC POLK PTPRK RIF1 RNASE12 RP1L1 SLX4 SYNE1 SYNE2 TENT4A TNXB TTN UNC79 USH2A WHR1 ZNF318

Column: 40246_2024_644_MOESM2_ESM.pdf-31-Gene_refGene
Genes (7): CNTNAP5 DPYD KMT2C LRP2 SCN1A SMG1 ZFHX3

Column: 40246_2024_644_MOESM2_ESM.pdf-32-SAV1
Genes (35): AJUBA CRB1 CRB2 CRB3 CSNK1D CSNK1E DCHS1 DCHS2 FAT1 FAT2 FAT3 FAT4 HIPK2 HMCN1 LATS1 LATS2 LIMD1 LLGL1 LLGL2 MOB1A MOB1B NF2 PTPN14 SCRIB TAOK1 TAOK2 TAOK3 TEAD1 TEAD2 TEAD3 TEAD4 WTIP WWC1 WWTR1 YAP1

Column: 40246_2024_644_MOESM2_ESM.pdf-32-MLX
Genes (10): MLXIP MLXIPL MNT MXD1 MXD3 MXD4 MXI1 MYC MYCL MYCN

Column: 40246_2024_644_MOESM2_ESM.pdf-32-CREBBP
Genes (67): ADAM10 ADAM17 APH1A APH1B CIRSR CNTN1 CTBP1 CTBP2 CUL1 DLK1 DLL1 DLL3 DLL4 DNER DTX1 DTX2 DTX3 DTX3L DTX4 EGFL7 EP300 FBXW7 FHL1 HDAC1 HDAC2 HES1 HES2 HES3 HES4 HES5 HEY1 HEY2 HEYL ITCH JAG1 JAG2 KAT2B KDM5A LFNG MAML1 MAML2 MAML3 MFAP2 MFAP5 MFNG NCOR1 NCOR2 NCSTN NOTCH1 NOTCH2 NOTCH3 NOTCH4 NRARP NUMB NUMBL PSEN1 PSEN2 PSENEN RBPJ RBPJL RBX1 RFNG SAP30 SKP1 SNW1 SPEN THBS2

Column: 40246_2024_644_MOESM2_ESM.pdf-32-AKT2
Genes (26): AKT1S1 AKT3 DEPDC5 DEPTOR INPP4B MAPKAP1 MLST8 MTOR NPRL2 NPRL3 PDK1 PIK3CA PIK3CB PIK3R1 PIK3R2 PIK3R3 PPP2R1A PTEN RHEB RICTOR RPS6 RPS6KB1 RPTOR STK11 TSC1 TSC2

Column: 40246_2024_644_MOESM2_ESM.pdf-32-ERBB2
Genes (68): ALK ARAF ARHGAP35 BRAF CBL CBLB CBLC ERBB3 ERBB4 ERRFI1 FGFR1 FGFR2 FGFR3 FGFR4 FLT3 FNTA FNTB GRB2 HRAS ICMT IGF1R INSR INSRR IRS1 KIT KRAS MAP2K1 MAP2K2 MAPK1 MAPK3 MET MRAS NF1 NRAS NTRK1 NTRK2 NTRK3 PDGFRA PDGFRB PLXNB1 PTPN11 RAC1 RAF1 RAPGEF1 RAPGEF2 RASA1 RASA2 RASA3 RASAL1 RASAL2 RASAL3 RASGRF1 RASGRF2 RASGRP1 RASGRP2 RASGRP3 RASGRP4 RCE1 RET RIT1 ROS1 SHC1 SHC2 SHC3 SHC4 SOS1 SOS2 SPRED1

Column: 40246_2024_644_MOESM2_ESM.pdf-32-BARD1
Genes (13): BLM BRCA1 BRCA2 BRIP1 CHEK2 MRE11 NBN PALB2 RAD51C RAD51D RBBP8 SLX4 XRCC2

Column: 40246_2024_644_MOESM2_ESM.pdf-32-TP53_1
Genes (40): AKT3 APOE BCLAF1 CALR CASP2 CCNE1 CD58 COL18A1 COL5A1 COLEC12 CRKL CSNK2B E2F1 FGF4 FGG GNAT2 GNB3 H2AZ2 H2BC12 H2BC17 ICAM1 ITGA2B ITGB1 NOP56 PMAIP1 PSMA5 PSMA6 PSMA7 PSMB2 PSMB4 PSMB5 PSMC2 PSMD7 STAT1 TEK TUBA1C TUBB2B UBA52 VTN ZFHX3

Column: 40246_2024_644_MOESM2_ESM.pdf-33-PIN1
Genes (5): ERF KSR1 KSR2 PEA15 PEBP1

Column: 40246_2024_644_MOESM2_ESM.pdf-34-Gene; 40246_2024_644_MOESM2_ESM.pdf-34-HGNC_ID
Genes (16): ABCA13 ANK2 COL6A3 COL7A1 ERBB4 FLG GLI3 LRP1B NAV3 NFASC RIF1 RYR1 RYR3 TCHH TENM4 UNC80
